Source: Rummagene, which extracts columns of genes from supplementary tables. Genes are given as human symbols even where the study used another organism, and not in the table's order.

Genes (5): SMYD2, EZH2, KDM6B, EZH1, KMT2C
Column: IRNF_47_2538801.nxml-Table_2-Modifying_enzyme_names

Genes (6): SMYD2, EZH2, DOT1L, KDM1A, SETD7, PRMT1
Column: IRNF_47_2538801.nxml-Table_3-Target_point

Paper: PMC12424148
